Paper: PMC12283407
Gene lists read by software from the paper's tables and supplementary files (Rummagene). Names were converted to human gene symbols, whatever the organism studied; row order is not kept.

Column: 41588_2025_2233_MOESM4_ESM.xlsx-TableS7_Data_Sources-Reference
Genes (6): HTR1E, RPS17, RPS25, RPS26, RPS27, RPS28
